Source: Rummagene, which extracts columns of genes from supplementary tables. Genes are given as human symbols even where the study used another organism, and not in the table's order.

Genes (33): GOLGB1, GOLGA4, TMF1, GOLGA3, COG8, GOSR1, CUX1, STX16, VPS52, TRIP11, VPS54, STX5, VPS51, YKT6, COG7, COG2, COG5, SNAP29, COG4, GORASP1, USO1, GOLGA7, GOSR2, COG1, GOLGA1, GCC2, GOLGA2, GORASP2, GCC1, VPS53, COG6, COG3, GOLGA5
Column: cells-10-03275.nxml--Gene
Caption: majority of the coiled-coil tethers that reside at the Golgi are called Golgins (see **Table 1**)  Golgi tethering factors and SNAREsgolgin-97GM130golgin-160golgin-245Golgin-84GCP16Giantin, GCP364GCC88GCC185GMAP210ARA160CASPp115Golgin-45, BLZF1GRASP65GRASP55KIAA1381, LDLBLDLChSec34GOLTC1, GTC90KIAA1134UNQ3082/PRO10013ANG2, C11orf2, C11orf3, FFRSACM2LHit1CGP1, LUV1, RKI1, TCS3GS28GS27/membrin

Genes (16): COG2, GOSR1, GOLGA4, GOLGA3, VPS52, GOLGA2, TRIP11, GCC2, ARHGAP4, GORASP1, GOLGA1, GOLGA7, GORASP2, ZNHIT3, TMF1, GCC1
Column: cells-10-03275.nxml--Alternative_Names

Paper: PMC8699264
